Source: Rummagene, which extracts columns of genes from supplementary tables. Genes are given as human symbols even where the study used another organism, and not in the table's order.

Genes (17): ADGRE3 ARL14EP CCNB1IP1 CD3D CD74 CX3CR1 IL10 IL18 IL1B IL2 IL6 MDC1 OAS2 S100A9 TBX21 TDRD9 TNF
Column: DataSheet_1.docx-1-Gene
Caption: IFN-γ treatment. Besides common laboratory tests, we collected samples to perform flow cytometry ( **Supplementary Figure S1**)  Click here for additional data file

Genes (32): ADGRE3 ALOX5 ARL14EP CCNB1IP1 CD177 CD274 CD3D CD74 CIITA CTLA4 CX3CR1 FAS FCGR1A FLT1 GATA3 GNLY GSN HAVCR2 IL10 IL18 IL1B IL1RN IL2 IL6 LILRB2 MDC1 OAS2 S100A9 TBX21 TDRD9 TREM1 ZAP70
Column: DataSheet_1.docx-2-Gene
Caption: IFN-γ treatment. Besides common laboratory tests, we collected samples to perform flow cytometry ( **Supplementary Figure S1**)  Click here for additional data file

Paper: PMC9442803
